Source: Rummagene, which extracts columns of genes from supplementary tables. Genes are given as human symbols even where the study used another organism, and not in the table's order.

Genes (6): C2, C3, C4A, C5, C6, C7
Column: 41066_2024_Article_462.nxml-Table_9-Criteria

Paper: PMC10996092
